Paper: PMC9658349
Source: Rummagene, which extracts columns of genes from supplementary tables. Genes are given as human symbols even where the study used another organism, and not in the table's order.

Column: jcm-11-06394.nxml--Target
Caption: of which was its heterogeneous population, including patients with mild symptoms on standard therapy (**Table 1**)  Main targeted drugs in myasthenia gravisCD20CD19CD145-CD40ProteasomeCD38IL-6TNFBAFFBTKC5FcRn
Genes (7): BTK C5 CD19 CD38 IL6 TNF TNFSF13B
